Source: Rummagene, which extracts columns of genes from supplementary tables. Genes are given as human symbols even where the study used another organism, and not in the table's order.

Genes (16): ADAMTSL4, ADORA1, ANGPTL1, CERS2, CTSK, EDEM3, F5, FAM20B, FLG2, HMCN1, HNRNPU, PRELP, SELP, SLC19A2, TOR1AIP2, TOR3A
Column: 41467_2026_77465_MOESM1_ESM.pdf-1-30_04

Genes (7): GBA1, GLMP, LAMC1, LMNA, OLFML2B, SSR2, TAGLN2
Column: 41467_2026_77465_MOESM1_ESM.pdf-2-Gene

Genes (6): ADAM15, ATP1B1, EFNA4, ENTREP3, MPZL1, PBXIP1
Column: 41467_2026_77465_MOESM1_ESM.pdf-2-Gene_1

Genes (6): F5, FAM20B, IGSF8, NCSTN, SUCO, TOR3A
Column: 41467_2026_77465_MOESM1_ESM.pdf-2-Gene_2

Genes (8): B4GALT3, BCAN, DDR2, F11R, LMNA, MPZL1, OLFML2B, SEMA4A
Column: 41467_2026_77465_MOESM1_ESM.pdf-3-FCGR2B

Genes (8): CADM3, CD1B, CD1C, CD1D, CGN, FCRL2, KIRREL1, NFASC
Column: 41467_2026_77465_MOESM1_ESM.pdf-3-SLAMF6

Genes (8): COLGALT2, FCGR1A, LAMC1, LAMC2, MR1, PTGS2, QSOX1, SV2A
Column: 41467_2026_77465_MOESM1_ESM.pdf-3-TOR1AIP1

Genes (90): ADAM15, ADAMTSL4, ADORA1, ANGPT1, ANGPTL1, ATP1B1, B4GALT3, BCAN, CADM3, CD1B, CD1C, CD1D, CD244, CD48, CD84, CDH17, CERS2, CGN, COL14A1, COLGALT2, CPQ, CREG1, CTSK, DDR2, DPY19L4, EDEM3, EEF1D, EFNA1, EFNA4, ENTREP3, F11R, F5, FAM20B, FCGR1A, FCGR2A, FCGR2B, FCGR3A, FCGR3B, FCRL2, FCRL3, FCRL5, FCRL6, FLG2, GBA1, GLMP, HMCN1, HNRNPU, IGSF8, KIRREL1, LAMC1, LAMC2, LMNA, LRP12, LY6K, LY9, MPZ, MPZL1, MR1, NCSTN, NFASC, NPR1, NTRK1, OLFML2B, PBXIP1, PEAR1, PKHD1L1, PRELP, PRRC2C, PTGS2, QSOX1, SELL, SELP, SEMA4A, SLAMF1, SLAMF6, SLAMF7, SLC19A2, SLC45A4, SSR2, ST3GAL1, SUCO, SV2A, TAGLN2, THBS3, TNFRSF11B, TNFSF18, TOR1AIP1, TOR1AIP2, TOR3A, TRHR
Column: 41467_2026_77465_MOESM4_ESM.xlsx-Fig_1-Panel_b

Genes (77): ADAM15, ADAMTSL4, ADORA1, ANGPTL1, ATP1B1, B4GALT3, BCAN, CADM3, CD1B, CD1C, CD1D, CD244, CD48, CD84, CERS2, CGN, COLGALT2, CREG1, CTSK, DDR2, EDEM3, EFNA1, EFNA4, ENTREP3, F11R, F5, FAM20B, FCGR1A, FCGR2A, FCGR2B, FCGR3A, FCGR3B, FCRL2, FCRL3, FCRL5, FCRL6, FLG2, GBA1, GLMP, HMCN1, HNRNPU, IGSF8, KIRREL1, LAMC1, LAMC2, LMNA, LY9, MPZ, MPZL1, MR1, NCSTN, NFASC, NPR1, NTRK1, OLFML2B, PBXIP1, PEAR1, PRELP, PRRC2C, PTGS2, QSOX1, SELL, SELP, SEMA4A, SLAMF1, SLAMF6, SLAMF7, SLC19A2, SSR2, SUCO, SV2A, TAGLN2, THBS3, TNFSF18, TOR1AIP1, TOR1AIP2, TOR3A
Column: 41467_2026_77465_MOESM4_ESM.xlsx-Fig_1-Panel_d; 41467_2026_77465_MOESM4_ESM.xlsx-Fig_S1-Panel_a; 41467_2026_77465_MOESM4_ESM.xlsx-Fig_S1-Panel_b; 41467_2026_77465_MOESM4_ESM.xlsx-Fig_S1-Panel_d; 41467_2026_77465_MOESM4_ESM.xlsx-Fig_S1-Panel_e

Genes (76): ADAM15, ADAMTSL4, ADORA1, ANGPTL1, ATP1B1, B4GALT3, BCAN, CADM3, CD1B, CD1C, CD1D, CD244, CD48, CD84, CERS2, CGN, COLGALT2, CREG1, CTSK, DDR2, EDEM3, EFNA1, EFNA4, ENTREP3, F11R, F5, FAM20B, FCGR1A, FCGR2A, FCGR2B, FCGR3A, FCGR3B, FCRL2, FCRL3, FCRL5, FCRL6, FLG2, GBA1, GLMP, HMCN1, HNRNPU, IGSF8, KIRREL1, LAMC1, LMNA, LY9, MPZ, MPZL1, MR1, NCSTN, NFASC, NPR1, NTRK1, OLFML2B, PBXIP1, PEAR1, PRELP, PRRC2C, PTGS2, QSOX1, SELL, SELP, SEMA4A, SLAMF1, SLAMF6, SLAMF7, SLC19A2, SSR2, SUCO, SV2A, TAGLN2, THBS3, TNFSF18, TOR1AIP1, TOR1AIP2, TOR3A
Column: 41467_2026_77465_MOESM4_ESM.xlsx-Fig_1-Panel_e

Paper: PMC13562587
